Gene lists read by software from the paper's tables and supplementary files (Rummagene). Names were converted to human gene symbols, whatever the organism studied; row order is not kept.

Genes (7): TET2 IDH1 IDH2 DNMT3A NRAS RUNX1 NPM1
Column: leu2016275a.nxml--Mutated_gene
Caption: together, mIDH1/2 are among the most common mutations in AML (~20% of patients combined, **Table 1**)  Frequencies of common recurrent gene mutations in adults with AML or MDSNPM1DNMT3AFLT3-ITDTET2IDH2AXLS1RUNX1NRASIDH1

Paper: PMC5292675
